Gene lists read by software from the paper's tables and supplementary files (Rummagene). Names were converted to human gene symbols, whatever the organism studied; row order is not kept.

Genes (5): NID1 NDN BUB1B FLRT2 COL4A6
Column: CAS-112-4365-s001.doc-0-GENE
Caption: of immune cells in PRAD to determine the individual immunophenotype of PRAD patients (Figure **S1**)  Supplementary Material  Click here for additional data file

Paper: PMC8486177
